Paper: PMC8934523
Gene lists read by software from the paper's tables and supplementary files (Rummagene). Names were converted to human gene symbols, whatever the organism studied; row order is not kept.

Column: 12957_2022_Article_2557.nxml--Description
Caption: cells, T cells, CD8+T cells, macrophages, neutrophils, dendritic cells, and NK cell markers (Table **5**)  Correlation analysis between CTHRC1 and relate genes and markers of immune cells in TIMERCorB cellCD79AT cell (general)CD3ECD2CD8+T cellCD8BCD86CSF1RTAMCD68IL10M1 macrophagePTGS2NOS2M2 macrophageVSIG4MS4A4ANeutrophilsITGAMCCR7Natural killer cellKIR2DL3KIR2DL4KIR3DL1KIR3DL2KIR3DL3KIR2DS4Dendritic cellHLA-DQB1HLA-DRAHLA-DPA1
Genes (24): KIR2DS4, NOS2, KIR3DL3, STIM1, CSF1R, CD68, CD8B, CD86, HLA-DQB1, CD2, KIR2DL3, CD3E, IL10, HLA-DRA, KIR3DL2, PTGS2, HLA-DPA1, MS4A4A, VSIG4, CCR7, CD79A, ITGAM, KIR2DL4, KIR3DL1
